Gene lists read by software from the paper's tables and supplementary files (Rummagene). Names were converted to human gene symbols, whatever the organism studied; row order is not kept.

Genes (43): HOXB7, HMGB3, PTDSS1, SPAG5, HJURP, CBX3, RFC4, E2F6, FNDC3B, DUSP12, MYO5A, RUVBL1, ACD, SERPINH1, ADISSP, LPCAT1, PLOD3, DNMT3B, KIF4A, KPNA2, SLC39A6, GTF2E1, FOXM1, PPT1, FZD2, MTHFD2, THAP12, RAD51, MINPP1, ECT2, SMYD3, CERS2, FSCN1, TOP2A, CALU, SNAI2, TRAM2, AURKA, WDHD1, UMPS, SLC39A14, NEMP1, MFAP2
Column: 1414-431X-bjmbr-51-6-e6801.nxml--Genes
Caption: The specific MF distribution for DEGs in 67 informative GO terms are shown in **Table 2**  Distribution of multifunctionality (MF) score of differentially expressed genesSNAI2KIF4AECT2MYO5ATOP2ARAD51AURKASMYD3RUVBL1PPT1DNMT3BFZD2LPCAT1RFC4SERPINH1FOXM1ACDUMPSPLOD3SLC39A6HJURPSLC39A14SPAG5KPNA2MTHFD2CBX3FNDC3BHOXB7PTDSS1FSCN1DUSP12CALUE2F6CERS2HMGB3MFAP2MINPP1GTF2E1WDHD1TRAM2NEMP1THAP12C20orf27

Paper: PMC5937724
